Source: Rummagene, which extracts columns of genes from supplementary tables. Genes are given as human symbols even where the study used another organism, and not in the table's order.

Genes (11): AKAP7, ANKH, ARL4C, CHSY1, COL14A1, GNE, MBP, RAB27A, SERPINE1, TFPI, VEGFA
Column: v1.xml-Table_4-Gene_Symbol

Paper: PMC2572152
